Source: Rummagene, which extracts columns of genes from supplementary tables. Genes are given as human symbols even where the study used another organism, and not in the table's order.

Genes (12): ARRB2, CDH13, CHRNA2, CHRNA9, DBH, DNM1, GABBR2, GRIN3A, NRXN1, NRXN2, NTRK2, TAS2R38
Column: nihms634433.pdf-12-Gene

Genes (20): ANKK1, BDNF, CHAT, CHRNA2, CHRNA3, CHRNA4, CHRNA5, CHRNA9, CHRNB3, DBH, DDC, DNM1, DRD1, DRD2, DRD3, GABBR2, GRIN3A, NRXN1, NTRK2, TAS2R38
Column: NIHMS634433-supplement-1.docx-1-Gene
Caption: detailed descriptions of demographic and clinical data for these participants can be found in **Supplementary Table 1**

Genes (12): BDNF, CHAT, CHRNA2, CHRNA4, CHRNB3, DBH, DDC, DNM1, GABBR2, GRIN3A, NTRK2, TAS2R38
Column: NIHMS634433-supplement-1.docx-3-Gene
Caption: detailed descriptions of demographic and clinical data for these participants can be found in **Supplementary Table 1**

Paper: PMC4452458
